Gene lists read by software from the paper's tables and supplementary files (Rummagene). Names were converted to human gene symbols, whatever the organism studied; row order is not kept.

Genes (7): C2, C3, C4A, C5, CD1A, CD4, SLC25A5
Column: ppat.1008210.s006.xlsx-Feuil2-Unnamed_1
Caption: resulted in a decrease of corresponding RNA levels in adult wasp abdomens (S1 Fig, **S3**)  Comparative expression of IVSPER genes in dsGFP and dsRNA injected females.qPCR cycle threshold (Ct) and relative expression to ELF-1 results were obtained using advanced relative quantification (Efficiency method) provided by Light Cycler 480 software. For each treatment (i.e. injection of dsRNA targeting a given IVSPER gene versus dsGFP) are indicated the number of biological replicas (C for controls and T for treatments) and the targeted gene. The "mean Ct" corresponds to the mean value of the 3 technical replicas.(XLSX)  Click here for additional data file

Paper: PMC6957214
